Source: Rummagene, which extracts columns of genes from supplementary tables. Genes are given as human symbols even where the study used another organism, and not in the table's order.

Genes (7): AOC1, AOC2, AOC3, LOX, MAOA, MAOB, SMO
Column: medicines-06-00009.nxml--Amine_Oxidase
Caption: amine neurotransmitters (essentially norepinephrine, dopamine and serotonin for MAO-A and dopamine for MAO-B, see **Table 1**)  Mammalian amine oxidases, their substrates and the effects of their inhibitors on body weight control or in vitro adipogenesisMAO-AMAO-BLSD-1LSD-2APAOSMOAOC1AOC2AOC3LOXLOXL 1-4

Paper: PMC6473341
